Paper: PMC5124351
Source: Rummagene, which extracts columns of genes from supplementary tables. Genes are given as human symbols even where the study used another organism, and not in the table's order.

Column: mmc4.xlsx-consolidated_with_fpkm-Gene_ID
Caption: Supplementary material
Genes (53): CACNA1C, CACNA1H, CACNA1S, CNGA3, CNGB1, HCN1, HCN2, HCN4, HVCN1, KCNA1, KCNA2, KCNA3, KCNB1, KCNB2, KCNC1, KCNC2, KCND1, KCND2, KCND3, KCNH1, KCNH5, KCNH6, KCNH7, KCNH8, KCNK1, KCNK10, KCNK18, KCNK3, KCNK5, KCNK9, KCNMA1, KCNN1, KCNN2, KCNN3, KCNQ1, KCNQ5, KCNT1, KCNU1, MCOLN1, MCOLN2, PKD1L2, PKD1L3, PKD2, PKD2L1, SCN3A, TPCN2, TRPA1, TRPC5, TRPC6, TRPM3, TRPM5, TRPM8, TRPV5
